Gene lists read by software from the paper's tables and supplementary files (Rummagene). Names were converted to human gene symbols, whatever the organism studied; row order is not kept.

Genes (6): C3, C5AR2, CD36, DGAT2, FABP4, INSR
Column: 1755-8794-3-3.nxml--Gene
Caption: analysis by real time PCR using the delta-delta Ct method relative to expression of B**2**  Real Time PCR Analysis of Selected Genes in Subcutaneous and Omental LAT and HAT GroupsC5L2C3C5aRCD36DGAT2FABP4CEBPγINSR

Paper: PMC2843642
